Source: Rummagene, which extracts columns of genes from supplementary tables. Genes are given as human symbols even where the study used another organism, and not in the table's order.

Genes (9): C3, C4A, CD1A, CD4, F3, F7, F8, SLC10A4, SLC25A5
Column: fnagi-17-1574275.nxml-TABLE_3-Unnamed_0; fnagi-17-1574275.nxml-TABLE_4-Unnamed_0; fnagi-17-1574275.nxml-TABLE_5-Unnamed_0; fnagi-17-1574275.nxml-TABLE_6-Unnamed_0; fnagi-17-1574275.nxml-TABLE_7-Unnamed_0

Genes (6): C3, C4A, CD1A, F7, F8, SLC10A4
Column: fnagi-17-1574275.nxml-TABLE_9-Unnamed_0

Paper: PMC12226464
